Paper: PMC9630315
Gene lists read by software from the paper's tables and supplementary files (Rummagene). Names were converted to human gene symbols, whatever the organism studied; row order is not kept.

Column: 41467_2022_34252_MOESM6_ESM.xlsx-Supplementary_Data_4-Associated_Genes
Caption: Supplementary Data 4
Genes (33): THBS1, SLC2A1, MIDN, CCNG1, MGAT5, TTYH3, BTG2, ZNF276, GATA2, YWHAZ, NR2F2, TRIM62, CITED2, ADM, RNF146, JUN, UPP1, MLF2, IER5, TNFRSF10D, ATOSA, LYPD1, MKNK2, PLEC, PLXNB2, EPHA2, EGR1, JADE2, AGAP3, POLR2H, DUSP4, COL27A1, GADD45A

Column: 41467_2022_Article_34252.nxml--Name
Caption: with RT-qPCR using ITaq Universal SYBR Green Supermix and ROX as reference dye (Bio-Rad, **1**)  List of primers for RT-qPCRb-actinHIF1α-AS1 (TFR2)HIF1α-AS1 (E1)HIF1α-AS1 (E2)HIF1α-AS1 (E1-I)RMRPSCARNA2RP5-857K21.4HIF1α18 S rRNAHIF1α-AS1 (TFR1)HIF1α-AS1 (TFR3)KLF10SPHK1CSRNP1INTS6GATA2IER5YWHAZTHBS1EGR1MIDNEPHA2RP11-276H7.2PLECADMTGFBR1
Genes (14): PLEC, TGFBR1, ADM, MIDN, KLF10, EPHA2, INTS6, CSRNP1, EGR1, GATA2, THBS1, YWHAZ, IER5, SPHK1

Column: 41467_2022_34252_MOESM8_ESM.xlsx-Supplementary_Data_6-Gene_names
Caption: (MPP8)-a component of the human silencing hub (HUSH) complex35- as top hit (Fig. 5a–b, **Supplementary Data 6**)  Supplementary Data 6
Genes (21): DRG1, LAMC1, RRP9, RBMX, ACTB, HNRNPL, RPL10, DNTTIP2, WDR46, MPHOSPH6, SVIL, NCBP2, PNN, IGF2BP2, CHTOP, SLTM, MPHOSPH8, RALY, PPP1CA, SRSF2, ZNF638

Column: 41467_2022_34252_MOESM5_ESM.xlsx-Supplementary_Data_3-Associated_Gene
Caption: ATAC-Seq peaks after HIF1α-AS1 silencing (Fig. 2a). The software identified three statistically significant TFRs (TFR1-**3**)  Supplementary Data 3
Genes (56): KCTD12, TRIM62, POLR2H, MGAT5, UPP1, NR2F2, PPIA, RNF146, EGR1, SERPINB9, CCNG2, THBS1, LYPD1, ADM, MIDN, RFK, ATOSA, GADD45B, ZNF276, DUSP23, DUSP4, CCND1, TBKBP1, TNFRSF10D, TAGLN2, DRAM1, RGS3, EPHA2, ELL2, RHOB, MLF2, JUN, LMF2, CCNL1, YWHAZ, DDIT3, CHST2, IER5, PTDSS1, TTYH3, COL27A1, CCNYL1, FBXW11, GADD45A, PLEC, GATA2, SQSTM1, KLHL9, BTG2, JADE2, PLXNB2, CITED2, MKNK2, CREBRF, CAPZB, NINJ1

Column: 41467_2022_34252_MOESM7_ESM.xlsx-Supplementary_Data_5-Associated_Gene
Caption: state was altered in the ATAC-Seq data after HIF1α-AS1 knockdown (Fig. 2c, Supplementary Data 3–**5**)  Supplementary Data 5
Genes (36): MKNK2, GADD45A, CAPZB, CCND1, THBS1, EGR1, AKIRIN2, COL27A1, SLC2A1, CCNL1, TNFRSF10D, RPS27L, UPP1, MIDN, CCNG2, GATA2, CREBRF, MLF2, IER5, NR2F2, PLEC, CHST2, DUSP4, SQSTM1, UTRN, ADM, RGS3, GDF15, EPHA2, CCNYL1, DUSP23, ZNF276, CITED2, RAB11A, YWHAZ, ATOSA
